Paper: PMC12702971
Gene lists read by software from the paper's tables and supplementary files (Rummagene). Names were converted to human gene symbols, whatever the organism studied; row order is not kept.

Column: Table1.docx-0-Table_1_The_40_most_contributing_genes_in_each_module_1
Genes (39): THBD, SLC40A1, SLC26A2, IFI44L, C1S, XAF1, IRF1, MYL9, IGFBP7, NR2F2, DEFB1, PALMD, LOXL4, DST, CTSB, MYH11, ST3GAL1, EGFL6, APOE, IFIT3, LTBP4, NUPR1, COL18A1, IFI27, TMEM176B, TSPAN1, IFIT2, ACP5, TPPP3, WFDC2, LRG1, SPARCL1, CXCL12, CXCL14, TNFSF10, CEP135, ETFB, CALB2, FABP5

Column: Table1.docx-0-Table_1_The_40_most_contributing_genes_in_each_module_2
Genes (39): CTSV, TNFAIP2, CXCL1, CSTB, TRIB2, F3, INSIG1, SOD2, ICAM1, PLAT, IGFBP3, NCOA7, S100A2, MT1E, BCL11B, LCN2, DKK3, CD38, TNFAIP3, IL6, GLA, GLUL, BCL6, SLC12A2, LAYN, DUSP6, CCL20, IGFBP5, CAV1, PTN, TNFRSF18, HMOX1, DAB2, MT1X, CDH11, HBEGF, CLDN1, CXCL8, CCL2

Column: Table1.docx-0-Table_1_The_40_most_contributing_genes_in_each_module_3
Genes (40): ASPM, SELENOP, TMPRSS11E, CCL5, UBE2C, ADM, CD2, NEFL, SEC61G, CENPF, NKG7, FBP1, PSTPIP2, ID3, HMMR, GSTA1, LUM, MKI67, NIPSNAP2, HAS2, DSC2, YPEL3, CD3D, NUSAP1, TTK, AKR1C1, TACC1, DLGAP5, CENPE, PEG10, IL22RA2, ITLN1, GBP2, VWA5A, ETFB, RGS2, TOP2A, CD3G, NCF2, GSTM3

Column: Table1.docx-0-Table_1_The_40_most_contributing_genes_in_each_module_4
Genes (39): DAPL1, AREG, CBFA2T3, ULBP1, RHCG, TUBA1A, CXCL14, B4GALNT3, PKIB, RPS6KA3, CSTA, SPTSSB, HILPDA, CRYAB, RIGI, TMEM45A, MFAP5, MUC15, CCND2, RBP4, HOPX, CLIC3, CYSLTR2, DZIP3, NHSL2, THY1, DMKN, CEACAM6, KRT80, RNASE1, DSC2, CHGB, SLC6A8, PELI1, CEACAM5, CD24, FYN, ENO2, KRT16

Column: Table1.docx-0-Table_1_The_40_most_contributing_genes_in_each_module_5
Genes (40): SAA1, ANXA1, LGALS1, PMEPA1, ERO1A, SERPINE1, BMP2, MMP10, CP, PLAUR, IL32, S100A2, ANGPTL4, KRT16, CFH, ERRFI1, INHBA, IGFBP3, MMP1, MME, EGLN3, IL1A, BASP1, PTGS2, S100A9, RND3, PDZK1IP1, PHLDA1, GJB2, EDN1, FN1, COXFA4L2, LAMC2, IL33R, MT2A, UPP1, MT1X, VEGFA, SLPI, SACK1A

Column: Table1.docx-0-Table_1_The_40_most_contributing_genes_in_each_module_6
Genes (39): CTSE, ASPM, IL13RA2, HMMR, HGF, VCAN, CENPF, LGALS1, NNMT, PAK3, AZGP1, HLA-DOA, HLA-DPA1, MT1E, MT2A, HLA-DQA2, TFPI, DLGAP5, COL1A2, HLA-DQA1, CADM3, TFPI2, SERPINA1, CHI3L1, CENPE, TMEM233, UBE2C, MKI67, RARRES1, ADGRF5, KRT7, TNFRSF11B, CXCL5, EFEMP1, TIMP1, TOP2A, HLA-DQB1, HLA-DRB1, LXN

Column: Table1.docx-0-Table_1_The_40_most_contributing_genes_in_each_module_7
Genes (40): C1orf162, MS4A7, CD52, BCL2A1, C1QC, CCL5, HLA-DPA1, C1QA, MMP12, CYBB, FCGR2A, ALOX5AP, C1QB, FCGR2B, CCL4, CD69, HCST, HLA-DRB5, HLA-DQB1, CXCL9, CD3D, CD14, SRGN, PLEK, FPR1, HLA-DQA1, HLA-DRB1, MNDA, GPR183, FCN1, CCL4L2, AIF1, LYZ, IGSF6, CD84, RGS1, CCL3, CD2, TYROBP, TNFRSF1B
